Paper: PMC12602330 (part 2 of 2)
Source: Rummagene, which extracts columns of genes from supplementary tables. Genes are given as human symbols even where the study used another organism, and not in the table's order.

Column: 41380_2025_3246_MOESM3_ESM.xlsx-c_4582-2delAG_-__down-DEGs-gene_id
Genes (652): NEFH, LYPLA1, DCBLD2, MEIS2, PDYN, INTS3, SV2B, LRCH1, FILIP1, NUTM2D, TLE3, CFAP68, NOVA1, PARN, FAM171B, PNPLA4, TNC, HOXA2, NUP155, ITFG1, PRKAA1, VWA5A, CAMK2D, PHKB, H6PD, SEPHS2, HMG20A, KCNA1, SCG3, LRRN1, TRIQK, PCDH18, G2E3, SHC1, TRIP11, RPL6, SMARCAL1, ZBED8, SOX11, ERGIC2, SPG11, ZNF10, LZTS1, METTL15, RAB31, GREB1, FOXRED1, ALDH1L2, TRAPPC2, ZNF385B, PRELID3B, HOXB7, CHST15, ZNF772, TRMT1L, CALD1, HTR7, RPL5, ENC1, MICAL1, RALGPS2, ESD, UBE2T, SNX17, VIM, ECHDC3, SH3BP4, ZNF677, HPS1, ADGRL3, ACAT1, ZNF354C, ZNF681, POU4F1, CCDC82, SPATA7, GATAD1, NOTCH4, CD24, RTL6, NXPH1, OGT, ZFP3, TIMP3, TTC12, UBL3, ZFP14, NIPSNAP1, OSTC, SEL1L3, KRABD2, HOXB6, AMD1, MTUS1, CLDN6, ERCC6L2, MRPS18B, DNM1L, NACA, CREB5, TSEN15, CFL2, NDUFA5, C1D, SLFN13, SOCS2, R3HCC1L, SKAP2, FAM76B, PPM1H, ZNF518A, NETO1, ACAD10, FKBP10, HRK, SETD1A, PBX2, CBR1, C14orf132, NUDT12, MRPL45, HBP1, MCTS1, TMEM9, ZKSCAN7, LMBRD2, C6orf62, HDAC6, ETV1, ATP8B2, RTL1, GDPD1, ARMCX2, ALDH1A2, TBC1D5, VAPA, ZNF286A, PCDHGA10, DMAC1, NDST4, OTP, ICMT, CPEB4, EIF2D, GLCCI1, USP40, SLC25A36, MRPL40, ZDHHC17, NDUFB5, MTHFD1, DTNA, ID2, RCAN2, PIP4P2, JAK3, ZNF157, COX7C, CCDC14, UBE2W, ADA2, MRPS11, MPDU1, CEBPZOS, RASGRP1, ADSS1, ZNF493, ARPIN, TSHZ1, LETMD1, BACH2, QNG1, PSENEN, STMP1, PYCR1, MDK, EXT1, MTDH, RFX5, EPC2, SMIM20, SRPK1, TCEAL7, CDC42SE1, LANCL1, NGFR, TRIB2, CBX3, PAN2, RBM20, IFT80, MNX1, NEK9, RSRC1, HMGCLL1, GEMIN6, FNBP4, ANO5, GALC, GDI2, MLXIP, YIPF6, PRR3, STK16, SATB1, CCNB1IP1, CUL7, ITGB1, SVIP, ACYP2, RUNX3, TMEM143, SCRN3, PRDM4, RASSF5, GATB, ORC5, PBX3, PRRT1, DCAF5, CARTPT, DYNLT3, CRTAC1, DNASE1L1, FSTL4, SMPD3, CALCB, PTPRR, BTF3L4, POLI, MRPL10, CBLL1, GTPBP2, KCNA2, NTN4, GSTA4, ZNF562, HOXB4, CASP3, STAT6, ZC2HC1C, SDK1, SCG2, CLDND1, HOXB5, ZKSCAN1, UBXN2B, FAXC, RBFOX1, NTPCR, SEC22C, ANXA7, ATIC, COPZ1, RPL31, NSA2, LIMS1, ESRRB, TEX2, TRUB1, SENP1, GMPR2, FXR1, PEAK1, NR6A1, ANKRD40, ZNF621, NTS, ITGA4, TIA1, MICOS13, ASCC1, LGALS3BP, BCL2L11, ERLIN2, HSD11B1L, LRRC20, ST6GAL1, CPNE3, NFU1, POU4F3, TCERG1L, SOX6, RGMB, FKBP7, ZNF578, ECM1, PKP4, ITM2B, PDE3A, DHFR, APH1B, ZDHHC1, RXYLT1, TAFA1, CAD, MFSD6, PAX5, PLA2G6, PCNX2, SENP7, ANO3, TFCP2, RAB11FIP2, RWDD2B, MAPRE2, RPH3A, CHPF2, LHX4, SLC17A8, HHAT, IL1RAP, ZNF764, BMPER, PRKAB1, CGRRF1, UBE2D3, CRYZ, APCDD1, CYB561A3, NUDCD1, DIO3, GTF2IRD2B, SLC39A9, CLMP, TXNRD2, TNFRSF9, ST6GALNAC5, NUDT16, CYB5D2, HOXB8, THBS3, PAAF1, ATP5MC1, TMEM134, SALL2, PPIP5K2, VSTM4, RGS10, HEMK2, IARS2, CALCA, APBB3, NR2F2, SYTL5, SEMA3A, RAI14, RBMX, PCYOX1, RPL37, ZFP90, BTBD3, UTS2, OGDHL, CYP4A11, SERPINF1, ZC3H6, TMTC4, IER2, MOB3B, COL25A1, STRADB, FAM227A, MLLT3, CHURC1, BLOC1S5, FOS, ATRAID, TNPO1, MPPE1, HGSNAT, DCTN1, ATAD1, MCC, DZIP3, ERCC4, ABHD10, PCDH7, MTF2, TSC22D1, IRAK1, CARF, HSPA12A, CPS1, RPL15, MYC, TRIM16, RGP1, NAP1L5, ASF1A, UST, PIWIL2, TBC1D19, TCTN1, H3C6, RERG, ANGPT2, ANOS1, PSKH1, MID1, KCTD20, DUSP16, SNX13, CDC27, ADAMTS13, CEMIP, VPS33A, GNG12, ARHGAP36, SLC44A5, HOXA1, COG4, ELMOD2, TCTA, TMED8, AK9, CLCN5, RC3H2, SELENON, PPCS, GTF2A1, RPL39L, PABPC1, INCA1, ETV5, DSE, FUNDC1, ERCC6, MBTPS2, AMZ2, STX16, ERBB2, ZNF510, SMAD4, EIF3E, KLHL29, CSDE1, PHACTR3, COMT, PSD3, LRRC37A3, TSPYL5, MIB1, CELSR3, SINHCAF, GAA, DNALI1, ERF, P2RX3, PGBD4, MBLAC2, ZBED11, ST13, SESTD1, UTS2B, ZNF711, MRPL42, DRGX, FYRD1, OARD1, CCDC127, QPRT, RMDN1, WARS1, ICE2, FGFBP3, PPP1R21, FANCF, ACTR1B, LBH, PLD6, GTF3A, SYT11, PPP1R8, RECQL5, ZNF132, XYLT1, AASDHPPT, MXRA7, PTPN12, QKI, PRSS27, DOK5, PPP1R17, CC2D1B, NFIA, PRKG1, GSTZ1, RAD52, ARSD, FMN1, LRAT, RAPGEF4, DCAF8, BCHE, RAD51C, SLC9A8, NPEPPS, SLC5A7, OSBPL8, GPR50, ZDHHC2, FREM3, PTCD2, PARP3, OXR1, AGPAT1, EFHC1, SLITRK2, DDX52, DCUN1D3, TIMM17B, RBM7, ZNF528, NABP2, NEK7, S1PR1, SHISA5, LIX1, SST, RBM8A, NWD2, ADAM19, HSPB8, ADAT1, BLTP3A, SLC30A9, HOXB3, ANKRD26, ACTMAP, IMPDH2, TENT5A, MED18, ELAVL2, DIRAS3, PTPRM, SELENOP, SLC35A5, HPS4, ANKRD6, DCLRE1A, CCKBR, DNAJC4, SEC22B, SLIT3, CHRM3, GTF3C3, ZSWIM6, RHOU, ZNF43, CORO2B, NRP1, DNAJC12, LNPK, PEX5L, NUDCD2, SIAE, PRIMPOL, ERI2, KPNA3, IL6ST, MLH1, MDC1, CNR1, MAF, FGF13, PRKACB, BPHL, CNKSR1, SULT1C4, ZMYM2, NSMCE1, SFRP2, TMEM245, SCYL2, THOC5, MORN4, SCNN1D, SLIT2, FBXL4, ZFAND6, WDR90, SMIM30, EIF2AK4, CNOT6L, TMEM106B, PARM1, SMARCC1, LRRC49, TBX3, NIT1, DPH5, PTPN1, DYNLT1, MAFA, PDLIM1, PAPPA2, CHRM2, SDCCAG8, CLIC1, CANX, ZNF329, C2CD5, RELN, ZBTB1, GTF2H5, TMED10, CDH11, LDHB, EIF4E3, SOCS4, MTMR6, ATP2B4, GPC6, ULK2, TSNAXIP1, CEMIP2, TBCK, CCDC50, PISD, LMAN1, CEP290, CIRBP, ZNF548, PCSK1, SV2C, MEIS1, GANC, GRIN2A, C5orf63, FAM13B, C17orf75, PSMD5, CBFB, STOML2, ZNF558, ACVR2A, INTS6, MAPK4, OXSM, VPS35, RPL3, ZNF326, DCP1A, DGLUCY, WLS, KDM6B, NRP2, PDE1C, ASAP1, SESN3, SMIM18

Column: 41380_2025_3246_MOESM3_ESM.xlsx-c_4582-2delAG_-__down-DEGs-hgnc_symbol
Genes (656): SST, APH1B, SOCS4, TMEM245, CCNB1IP1, NFIA, DNAJC4, CIRBP, ZDHHC17, KCNA2, NUDCD2, SESTD1, OXR1, STOML2, NEK9, SENP7, SLC9A8, SLFN13, ATAD1, DYNLT3, ANXA7, UBE2W, ERGIC2, BACH2, EIF4E3, TBC1D19, HSD11B1L, R3HCC1L, IL6ST, CCDC14, WARS1, PRELID3B, FBXL4, NIT1, TXNRD2, COX7C, HYDIN, ERLIN2, NTN4, PRR3, TENT5A, IMPDH2, CPNE3, PLD6, S1PR1, TAFA1, RGP1, ACVR2A, SATB1, NWD2, CELSR3, C1D, FNBP4, MTUS1, ANKRD6, PRIMPOL, LRRN1, HSPA12A, SOX11, DIO3, MBLAC2, CPEB4, GNG12, RAI14, CFAP68, ELMOD2, SHISA5, ADA2, CYP4A11, SELENON, MLH1, LETMD1, DCUN1D3, MBTPS2, PAN2, RAPGEF4, NXPH1, MEIS1, ETV5, SLC35A5, RAD51C, CD24, POU4F3, PTPRR, PCNX2, CEMIP2, PAPPA2, P2RX3, PRKG1, MLLT3, ST6GALNAC5, VAPA, MT-ATP6, SLIT2, ARPIN, CASP3, LDHB, ZNF518A, DNASE1L1, TRUB1, ZFP14, INTS3, RBM7, IARS2, ESD, OGT, NUDCD1, PTPN12, MAPRE2, MPDU1, DCAF5, FUNDC1, PRKAB1, NOVA1, TRAPPC2, FAM13B, EIF2AK4, CEBPZOS, PEX5L, NSA2, CBFB, TFCP2, FREM3, HMGCLL1, CDH11, UBL3, OGDHL, CNR1, RTL6, RERG, LIMS1, ZFP90, ZBED8, MAF, PAAF1, ACAD10, ABHD10, SH3BP4, GTPBP2, CEMIP, BCHE, SMAD4, ADAMTS13, RPL3, KCNA1, PSD3, MT-CO1, STX16, GPR50, MID1, ENC1, CAD, AASDHPPT, QKI, CRYZ, NUDT16, CGRRF1, TSC22D1, NEFH, ST13, GDPD1, ZDHHC2, ERBB2, PBX2, CCKBR, MRPL42, GRIN2A, MRPL45, GAA, ITGB1, ASF1A, ZNF10, GEMIN6, ZNF681, SMPD3, HRK, ITM2B, GTF2A1, RPL31, RELN, PARP3, ECM1, DNAJC12, PEAK1, SERPINF1, RGS10, CHRM2, FOS, ZNF157, TEX2, SMARCC1, PSMD5, RC3H2, CPS1, MXRA7, KRABD2, ZNF711, TNPO1, CNKSR1, SLC5A7, CLDND1, PCYOX1, SELENOP, SCYL2, MRPL40, MDC1, SINHCAF, RWDD2B, TIA1, ARHGAP36, HBP1, PDYN, ATP2B4, SLC17A8, PNPLA4, SV2B, NTS, MORN4, ELAVL2, LIX1, SMIM18, ID2, WDR90, ZNF772, FAM76B, PTPRM, DUSP16, KPNA3, METTL15, GSTZ1, ZNF621, HOXB4, ALDH1L2, AGPAT1, PGBD4, ALDH1A2, NGFR, TBCK, ZNF764, SDCCAG8, PRDM4, HPS1, CHRM3, ADSS1, ZNF385B, HOXB5, BLOC1S5, GPC6, UST, TTC12, SESN3, KDM6B, ZKSCAN1, AMZ2, GDI2, HMG20A, PTCD2, TSPYL5, HOXB7, PRKACB, ERCC6L2, GALC, PIP4P2, RECQL5, PSKH1, CBR1, TNC, MRPS18B, ZNF677, TBX3, RBMX, ANGPT2, DRGX, FOXRED1, ETV1, TBC1D5, ULK2, FANCF, LYPLA1, ZNF132, LMBRD2, SKAP2, DCTN1, ZNF558, LRAT, CDC27, DCP1A, COL25A1, MTMR6, AK9, NOTCH4, TLE3, SCG3, ICMT, PISD, DOK5, OSBPL8, KLHL29, TRIM16, MTF2, CALCB, SVIP, DHFR, SYTL5, ZNF286A, SCG2, RSRC1, TIMP3, DDX52, BMPER, ACTMAP, HTR7, OTP, TSNAXIP1, GATAD1, QNG1, LANCL1, CRTAC1, VWA5A, EPC2, TSEN15, PPIP5K2, PIWIL2, PPP1R21, ZBTB1, SLC44A5, FGFBP3, SV2C, TRMT1L, H6PD, GMPR2, SIAE, RPL37, PHKB, SNX17, GREB1, MAFA, COPZ1, PKP4, LNPK, FAM171B, MEIS2, TCTA, PPP1R17, MCC, ASAP1, SEC22B, ANOS1, GATB, RASGRP1, THOC5, RAB31, MRPS11, PRRT1, POU4F1, CANX, VIM, FAXC, STAT6, MOB3B, INTS6, ITFG1, ZNF43, HGSNAT, ERF, PYCR1, C2CD5, HOXA1, HDAC6, PPCS, DPH5, BLTP3A, DZIP3, CDC42SE1, CHST15, HOXB3, CBLL1, HOXB6, GTF2H5, RAD52, CORO2B, TRIB2, ATP5MC1, CBX3, SLC39A9, PARN, RALGPS2, TIMM17B, LRRC20, IL1RAP, RPL6, C17orf75, MTHFD1, MT-ND2, CARF, PSENEN, NR2F2, IER2, NAP1L5, ZMYM2, ANO3, RUNX3, TNFRSF9, RMDN1, FMN1, OXSM, IFT80, ZC2HC1C, PCDHGA10, MNX1, ARMCX2, RXYLT1, PTPN1, HOXB8, CHURC1, SEMA3A, NUP155, SYT11, CAMK2D, RHOU, ATRAID, SPG11, CLCN5, LGALS3BP, GSTA4, KCTD20, ZSWIM6, MAPK4, CCDC50, SLC30A9, CALCA, RPL39L, SDK1, SPATA7, ERCC6, CSDE1, TCTN1, PCSK1, APBB3, DGLUCY, NDUFA5, RCAN2, JAK3, UTS2B, NTPCR, TMTC4, LBH, NUDT12, SRPK1, TRIQK, SMIM20, DYNLT1, CNOT6L, G2E3, ZNF562, FYRD1, PDE3A, HEMK2, ZC3H6, SLITRK2, ECHDC3, CARTPT, ZBED11, VPS35, PLA2G6, MLXIP, FSTL4, MDK, LMAN1, PABPC1, SMARCAL1, GTF2IRD2B, SMIM30, THBS3, IRAK1, GTF3C3, HSPB8, MTDH, PBX3, SNX13, NPEPPS, CEP290, SULT1C4, ADAM19, ADGRL3, ZNF510, PPP1R8, PHACTR3, ZNF329, SCRN3, RASSF5, MICAL1, ZFAND6, FILIP1, CCDC127, CC2D1B, AMD1, BPHL, H3C6, COMT, APCDD1, TMEM143, NSMCE1, TMED8, ZKSCAN7, RPL15, NRP1, HOXA2, ESRRB, ZNF548, ERI2, ZNF493, TRIP11, POLI, CFL2, PRKAA1, NABP2, EXT1, USP40, FXR1, NR6A1, HPS4, PDE1C, EFHC1, BTF3L4, DNALI1, FKBP10, SHC1, FGF13, SENP1, C5orf63, COG4, TMED10, GLCCI1, ADAT1, VSTM4, LZTS1, ATP8B2, ERCC4, DCLRE1A, SFRP2, NFU1, ZNF354C, MYC, PPM1H, SEC22C, NUTM2D, GANC, XYLT1, RPL5, ARSD, SOCS2, PAX5, TMEM106B, CLDN6, UBE2T, NACA, RPH3A, DSE, EIF2D, ZNF578, TCERG1L, NEK7, PCDH18, ANKRD40, NIPSNAP1, TCEAL7, ICE2, FKBP7, SETD1A, MIB1, SEPHS2, WLS, INCA1, CYB5D2, GTF3A, SALL2, FAM227A, ZDHHC1, STMP1, QPRT, PCDH7, ACAT1, ANKRD26, ASCC1, TMEM9, UTS2, SLC25A36, DMAC1, TMEM134, TSHZ1, ANO5, ACTR1B, BCL2L11, MFSD6, SCNN1D, LHX4, STK16, LRCH1, ORC5, SLIT3, RFX5, ZNF326, LRRC49, ST6GAL1, CCDC82, C6orf62, MRPL10, UBE2D3, YIPF6, RAB11FIP2, CLIC1, MED18, ZFP3, MICOS13, DIRAS3, C14orf132, HHAT, RBM20, CALD1, RGMB, CUL7, DCAF8, RTL1, MPPE1, DCBLD2, RBFOX1, RBM8A, NETO1, UBXN2B, BTBD3, PARM1, STRADB, DTNA, CREB5, MCTS1, OSTC, CHPF2, ITGA4, NDUFB5, VPS33A, SEL1L3, SOX6, PDLIM1, CLMP, LRRC37A3, ATIC, OARD1, DNM1L, ZNF528, ACYP2, CYB561A3, NRP2, PRSS27, NDST4, EIF3E

Column: 41380_2025_3246_MOESM3_ESM.xlsx-WGCNA_genes_7modules-Genes_in_Module_19
Genes (277): ARID2, NFYB, TRMT13, ADISSP, FAM86B2, GBE1, HNRNPDL, LIX1, ZNF711, PCDHB4, PLAAT3, LDHA, SLC9B2, PHLDA1, A4GALT, MPPED1, DTNA, CREG1, DOC2B, MAP10, DUSP16, BNIP3, SEC14L2, PCYT2, SYT9, PI4K2A, KCNIP3, TCF12, BSDC1, TPI1, TVP23A, TMEM52, TPRKB, ATP6V0D1, MSC, HMGN4, TMEM86A, PRKAR2A, FAM120C, SNX22, CORO1C, FRRS1L, SLC38A12, ATXN7L3B, SP3, PARM1, LIMS2, PROS1, UAP1L1, CS, SERPINI1, PRKCD, DLG3, DCAF8, EOGT, SPRY2, PGAM1, SALL2, SLC6A17, ZSCAN30, ASMTL, PPME1, CNPY3, SIRT3, GNB3, WNT10B, BCAP31, ZNF385A, HSD11B2, HDHD5, RSPO4, NLRC5, GTPBP6, TOP1MT, ZNF770, FADS3, DYNC2I2, SMS, EGFL7, KCNJ12, ARRB1, ANKDD1A, NUCKS1, ACOX3, FXR1, LAPTM4A, WASHC2C, NUTM2B, NPAS2, ZFP62, C2CD5, NCAM2, HECTD3, IL17RD, ERICH5, KCNH6, CAMK4, PHKB, HOXD1, CBLL1, SV2A, NFIA, LDLR, TMEM151A, HLA-A, LRRC59, SCARF2, TSC22D1, DGAT2, NFIC, NR2F2, LARGE1, C1orf216, QKI, SLC16A3, PDGFB, SATB1, SOX6, KCNN2, GPI, DHCR24, CTSD, SLC29A1, STX1A, CGREF1, LSS, ABCF3, KREMEN2, HSD11B1L, ZBED3, MT3, HRK, UMPS, PARVB, MICAL2, TSPAN33, EEF2K, FOXG1, HBP1, EPDR1, ZNF780A, NFIB, RARB, CCDC66, ASS1, CYRIA, FGF9, SCPEP1, PKM, OSBP2, ATP8B2, SLC1A4, VPS37C, TTC39A, SUSD1, SMAD4, EBP, UCP2, ESRRB, C2CD2, PPP1CA, CREB5, GADD45GIP1, MEIS1, SCN7A, IMPDH1, ME1, XYLT1, SFMBT2, CITED1, GPBP1L1, PGK1, SCD, SLC8A3, NXPH1, NPM2, DYRK3, ZFYVE28, UBAP1L, S100PBP, MVD, EFHC1, SHANK2, WDR90, RELT, ZNF862, HTATIP2, GALNT16, PTPRA, HLA-B, BCL2L11, GSTM4, AHCYL1, BRD9, SHROOM1, TLE2, ANOS1, SLC60A1, NR6A1, HES6, DHFR2, TP53I11, GDPD3, MESP1, GPT, ME3, SQLE, CYB561, TICAM1, DOP1B, SYNGAP1, MYO7A, PVR, DNAJC18, EPHX4, B3GALNT1, GAPDH, TCEAL7, ACAT2, CPXM2, ADGRG5, SLC35D2, MAN2B2, FAM13B, MSN, GPR162, P2RX5, TSHZ1, LGMN, PURA, AK4, SERPINB9, TRIM14, AXIN2, DPF3, MKRN2, TCF4, TMEM120B, RNF175, FAM162A, SNED1, ATRX, EPC2, SERP2, PLCB2, ZNF268, SPR, MOCS1, KIAA0319, INSIG1, CDHR1, ADAP2, NRIP3, RASA3, ARC, GLUL, DGCR6, FILIP1, BMP8B, ZNF585B, SRSF10, ADCY7, TMEM54, AGPAT2, AHRR, ANKRD35, STAG2, CAPZB, KLHL29, FADS6, HMGCS1, TPM3, UNC13B, MAPK8IP3, DHCR7, TRPV2, ENO1

Column: 41380_2025_3246_MOESM3_ESM.xlsx-WGCNA_genes_7modules-Genes_in_Module_12
Genes (137): ELF2, USP40, ADCY5, TSLIG3C, GPX4, TMEM160, MFN2, DEF8, PCGF1, BAD, FXR2, SLC27A4, C2orf68, ATP13A2, MANEAL, AKR1A1, ZNF382, BANF1, TRMT112, TSPAN4, MGLL, CRELD2, MAP2K2, AP2S1, ZNF548, ACAD10, LRWD1, SPRYD3, SPATA2L, ZNF75A, NDUFB7, ALDOA, PTP4A2, ADGRA1, MCRIP1, MAP2K1, PBLD, ASPHD1, CLPTM1L, GAA, MCRIP2, HRAS, NSD3, TRNP1, ACVR2A, MRPL12, HOXB4, HMOX2, AP1S1, DCX, ANAPC11, ATP6V0B, RAI14, UBE2M, HPCAL4, REPS2, CHLSN, HABP4, MAL2, ANO10, FITM2, WSB2, TBCB, SNX25, PDXK, CAMKV, LSM7, NUDC, PSMC3, WDR31, PRXL2B, FAM174B, CSTPP1, UQCRFS1, RAB15, AGO1, CHGA, CCND3, NDUFS6, TMUB1, SPINT2, PLPPR4, AURKAIP1, PEAK1, FGD6, CARMIL2, EPHA8, SMIM10L2A, CYC1, ETNK2, POU3F1, PDHA1, PFKP, KCNC4, CHID1, SLC25A1, NDST4, PTGES2, PPP6R1, CCDC85B, NUDT16L1, DRAP1, NGB, LRPAP1, ABTB3, HOXB3, HBEGF, HK1, COX5B, FBXO41, CTNND1, MVK, VAT1, MTCH1, NT5C3B, ELOB, CAMK2B, HMG20A, ATXN7L1, STUB1, ZNRD2, NOC2L, NTHL1, SDHA, TMSB10, AHSA1, NDUFB11, GPR26, PRELID1, IDH3A, PAPPA2, RPS19BP1, ROMO1, PFDN2, BOP1, ABHD17A, SNCB

Column: 41380_2025_3246_MOESM3_ESM.xlsx-WGCNA_genes_7modules-Genes_in_Module_20
Genes (85): ARHGAP10, SRPX, EMP2, PLOD1, PHACTR2, SYNPO, CPNE2, TNFRSF10B, LRRN4, TGFB1I1, DSG2, LOXL4, ZNF558, ANXA11, HMGN2, EPCAM, B3GNT9, PCDHGA11, AEBP1, RIGI, HMG20B, FBLN1, SYNJ2, EVC, S100A11, CLDN4, ZNF469, SEPTIN2, PRMT2IP, CHST3, GRN, CSRP1, ZBED5, KRT18, GANAB, ITPRIPL2, TGFBI, C1orf115, EFEMP2, SENP5, CPXM1, COL4A2, SPON2, KBTBD3, ZC3HAV1, B2M, MMP2, ANKRD13C, EIF4EBP1, BCAT1, RELCH, FRZB, PLSCR1, SMIM3, ZNF597, MEX3C, RPS7, CAPRIN2, GYPC, PIEZO1, MRPL50, PRKD3, ARHGAP6, CDADC1, AASDHPPT, GRIN1, TPM4, TRIP6, ACOT2, PDGFRB, REST, HK2, TNFRSF1A, TRIM5, TMEM98, ANTXR2, VRK2, SND1, DECR1, KIF23, MYH9, KRT8, RNF212, PTGR3, LGALS3

Column: 41380_2025_3246_MOESM3_ESM.xlsx-WGCNA_genes_7modules-Genes_in_Module_10
Genes (125): CAMK2D, TMEM121B, CLN8, CRHR2, CACNA2D1, FBLIM1, IRX3, SMARCA1, ELAVL2, ACADM, COMT, SUDS3, PTGR1, STS, TLE3, BTNL9, PTPN3, TXNRD2, HTRA1, MORN4, KCNH4, SPATA7, NTNG1, PRSS12, RAB3B, NTPCR, RBP4, KDM2A, SIAH3, PCBP3, CHRNB3, SURF6, ACTMAP, TWF2, FGF13, MAPK4, ARID3C, IMMP2L, FAM227A, FAH, SLK, KCNA1, SOX11, MAP6D1, MAMLD1, BHLHE40, C1orf21, TMEFF2, ZFP91, SLC9A8, MAB21L1, KLF13, GNAI1, NPEPPS, RTL5, C8orf34, C9orf85, PTPRR, CNNM4, SLC25A29, POU4F1, PLCB3, KDM4B, GPRASP3, GREB1, IQSEC1, PGM1, ADGRG2, TPPP3, C8orf33, ZNF195, TAMALIN, MAP3K6, ICAM5, CCDC90B, KCNJ5, VSTM4, GALC, ST6GALNAC5, STOM, FGF5, MEF2D, UNC5C, UBE2D3, ASIC1, BLCAP, ENOX1, DNAJC11, COPS2, PEX5L, GPT2, TSPOAP1, PFKL, PKIB, CERCAM, AKAP5, BTBD3, CARTPT, CASP3, NTSR1, DCHS2, NELL2, DIRAS3, CPNE7, CARD10, ARHGAP23, LASP1NB, EXTL1, KIF17, GABRD, NEURL1, OGFOD3, TAFA1, SLC24A3, BOK, HSPB1, SORCS2, SLC44A5, SYBU, SLX4IP, AKR7A2, NSUN2, ZNF493, EPHX1, FMN1

Column: 41380_2025_3246_MOESM3_ESM.xlsx-WGCNA_genes_7modules-Genes_in_Module_15
Genes (71): TSSK4, MEIS2, RASEF, CEP97, SH2D5, ZNF664, HOXB5, FASTKD4, MID1, HOXB7, WDR48, RICTOR, RETREG3, ZCCHC12, H2BC8, PARP8, PCSK4, MTHFD1L, CLUH, RPL15, SLC44A3, RCAN3, CARF, GALNT9, NOTCH4, EIF2D, CHRM2, SDCCAG8, PCED1A, LETMD1, SETD1A, P2RX3, MYL6B, PLA2G6, ZNF764, ADAMTS13, NEK9, PAK1, MSMO1, ZNF678, MYADM, BLOC1S5, DCTN4, LPIN2, HPS4, INAFM1, CEMIP, TNFAIP1, BICRAL, TIAM2, SCNN1D, STK16, MRPL45, PFKFB4, CIRBP, RPS6KA6, WDR1, TRIP11, RALB, RPL37, WASF1, GANC, HOXB8, ECH1, HOXB6, TBC1D13, TBC1D5, GTF2H5, OGDHL, PREX1, EPC1

Column: 41380_2025_3246_MOESM3_ESM.xlsx-WGCNA_genes_7modules-Genes_in_Module_4
Genes (61): CKMT1B, HS6ST1, LRRTM1, WWC1, PJA1, GABRA5, REC8, ATP8B3, INTS3, TMEM255B, CDH4, GBX2, GALNT18, ULK2, NAV3, TLX2, PNPLA4, MARCHF7, NKX6-2, HTR2C, KLHL1, PAQR8, CSNK1G1, P2RY1, TOR2A, SYT17, CSPG5, PACSIN1, TMEM233, CHST1, EPHB3, NECAB2, CXXC5, GNAS, MAOA, ARPIN, TMEM131L, FAM181B, SHISA5, GABRG2, PAFAH2, ZNF518A, KRABD2, ZRANB3, LRRC3B, SNCA, HPS1, SELENON, ASPNAT, FAXC, TMED8, NKX6-1, SNX19, BACH2, INSYN1, PHOX2A, POPDC1, HTR3A, CBX6, RUBCNL, RNF38

Column: 41380_2025_3246_MOESM3_ESM.xlsx-WGCNA_genes_7modules-Genes_in_Module_17
Genes (35): LDHB, ASGR1, PIP4P2, LRRC55, ZNF618, EIF3J, TNRC6C, HCCS, C11orf58, VPS35, TBC1D19, SMARCD3, UBE2J1, BRINP2, ANXA7, SPCS3, FAM229A, LYPLA1, FOS, DYNLT3, KCTD7, RADIL, PLCXD2, NECAP1, TTC13, HS3ST4, MED12, LRRC40, SMIM18, CELF2, SNX10, CBFB, ZNF521, FLCN, ABCE1
